Paper: PMC12066254
Gene lists read by software from the paper's tables and supplementary files (Rummagene). Names were converted to human gene symbols, whatever the organism studied; row order is not kept.

Column: Data_Sheet_1.docx-1-Mediator; Data_Sheet_1.docx-2-Mediator
Genes (148): ADA ALCAM ANPEP ARTN AXIN1 AXL AZU1 CASP3 CCL11 CCL13 CCL15 CCL16 CCL19 CCL2 CCL20 CCL23 CCL24 CCL25 CCL28 CCL3 CCL4 CCL7 CCL8 CD163 CD244 CD274 CD40 CD5 CD6 CD8A CD93 CDCP1 CDH5 CHI3L1 CHIT1 CNTN1 COL1A1 CPA1 CPB1 CSF1 CST5 CSTB CTSD CTSZ CX3CL1 CXCL1 CXCL10 CXCL11 CXCL16 CXCL5 CXCL6 CXCL8 CXCL9 DLK1 DNER EGFR EPHB4 FABP4 FAS FGF19 GDF15 GDNF GP6 GRN HGF HSPG2 ICAM2 IFNG IGFBP1 IGFBP7 IL10 IL10RA IL10RB IL12B IL13 IL17A IL17C IL17RA IL18 IL1R1 IL1R2 IL2 IL20RA IL2RB IL33 IL4 IL5 IL6 IL6R IL7 ITGB2 KITLG KLK6 LIF LIFR LTA LTBR MB MEPE MMP10 MMP2 MMP3 MMP9 MPO NGF NRTN NTF3 OSM PCSK9 PECAM1 PGLYRP1 PI3 PLAUR PON3 PRTN3 RARRES2 RETN S100A12 SCGB3A2 SELE SELP SFTPD SIRT2 SLAMF1 SPON1 SPP1 STAMBP SULT1A1 TFF3 TFPI TGFA TIMP4 TNF TNFRSF10C TNFRSF11B TNFRSF14 TNFRSF1A TNFRSF1B TNFRSF9 TNFSF10 TNFSF11 TNFSF12 TNFSF13B TNFSF14 TREML2 TRRAP TSLP VEGFA
